Paper: PMC13778279
Source: Rummagene, which extracts columns of genes from supplementary tables. Genes are given as human symbols even where the study used another organism, and not in the table's order.

Column: cancomm.0073.f1.docx-0-Gene_Symbol
Genes (30): CALB1, CHRNA1, CHRNA5, CHRNA6, CHRNB4, DCX, DLX2, GABRQ, GFAP, GPR143, GPR37, GRIN2D, HCN1, KCNH1, KCNJ14, KCNJ4, MAP2, MBP, NEFH, NES, RBFOX3, RXFP3, S100B, SLC6A17, SLC6A3, SYP, TH, TUBB3, UNC5D, VGF
